Source: Rummagene, which extracts columns of genes from supplementary tables. Genes are given as human symbols even where the study used another organism, and not in the table's order.

Genes (5): CLK1 EGFR PIM1 PRKD1 PRKG1
Column: 12859_2022_Article_4760.nxml--Family; 12859_2022_Article_4760.nxml--Kinase_families
Caption: We trained our DNN models to take the **2**  The summary of the dataset of eight selected kinase family inhibitorsEGFRJakGSKCLKPIMPKDAktPKG

Paper: PMC9208089
